Paper: PMC5575942 (part 2 of 3)
Gene lists read by software from the paper's tables and supplementary files (Rummagene). Names were converted to human gene symbols, whatever the organism studied; row order is not kept.

Column: 13073_2017_464_MOESM1_ESM.xlsx-Table_S3-Unnamed_3
Caption: sequenced cancers in The Cancer Genome Atlas (TCGA)) for seven melanoma samples (Additional file **1**)  Supplementary Tables S1–S12. (XLSX 427 kb)
Genes (1639): VASH1, FLT1, IL17F, RING1, AREG, ANP32A, KAT2A, RPS3, KCNH1, BTG2, CYP24A1, LMO4, ABL1, PIAS4, DNMT3A, CPSF4, TYMP, CYP2F1, HTRA2, TNFAIP8, LIMK1, GALNT14, DBI, DDR2, ABCB1, IL18, MAPRE1, IQGAP3, TNFAIP6, CLDN5, FUT3, SCD, IDH1, MAPK14, ZNF148, CFH, CMKLR1, CHI3L1, ING2, CCR1, PROX1, PIK3CA, MYCL, SIGLEC9, ATM, ADAM17, SIRT6, SFRP1, ENO1, GJA1, NT5C2, NFKB1, PCNA, CEBPB, AQP4, SAMSN1, SEZ6L2, ITGB4, STIM1, RHOB, SUV39H2, DLX4, REPIN1, MET, CYP3A5, LIG1, NPHP4, BCL11A, BTRC, ITGA9, TNFRSF12A, FLOT1, EDNRB, NOS2, PDE4D, AQP3, EPHA2, TRIM28, GLRX3, RB1, ZBTB33, SEMA3B, CD44, KIF11, KIFC1, TPM4, ACY1, SSTR2, ASB7, CD8A, NRXN1, MAPK8, SERPINE1, CYP2C19, BAG3, LOX, TNFSF13, ASPH, HOXA5, ATP2A3, EGFR, DVL1, NUMBL, CPB2, GRPR, KCNJ3, RAD18, BIRC7, SFN, KISS1, ID2, TBX2, CCND3, CACUL1, MSI1, SASH1, NPRL2, CRP, SEMA4B, SYK, CLDN4, DPYD, POU5F1, KNL1, CASP8, UBE2C, KISS1R, DSC3, ACLY, PLAU, MAP2K1, NCAM1, E2F3, RBPJ, STK11, BAK1, ELF1, KLRB1, EYA4, EP300, ABRAXAS1, ICAM3, SEMA3A, ADAMTS1, COL1A1, POLE, TMEM26, CCP110, FRMD3, SPOP, NKX2-1, CMPK1, CAP1, PER3, TCTA, BRF2, HRAS, KAT8, BCL2L11, ATP7B, TOP2A, LDHB, RIMS2, CRMP1, F2R, RGS5, MDM2, EMX2, CAMK2G, LPA, PIM1, ESR2, HSD17B1, ABCC2, CEP43, HGF, ENO2, MMP9, CTNNB1, FDFT1, PPP3CA, IL10, SNCG, YWHAE, TPX2, KDM1A, PRDX2, PTGIS, MTMR3, GSTM1, UCP2, CREBBP, XRCC1, NGF, GNA12, HK2, CSF3, NEDD4L, IL13, NNMT, AKAP12, MAP3K1, SIRT3, FURIN, ZEB2, CD200, THEM4, SERPINA1, ITGB1, RRM2B, S100A2, HSPA9, GNAS, TCIM, MDK, HSP90AB1, ANTXR1, RDH10, AXIN2, CHRNA3, APCDD1, ENG, CD14, TRPM8, TTR, CAVIN1, CDK1, PHF20L1, LAMA5, GCLM, UQCC4, ARL11, EIF3J, CDH12, PSMA1, RNASEL, LYVE1, PDIA4, PROCR, MMP7, TRA2B, TGFB3, ROCK1, F11R, NR4A1, ADCYAP1, CADM1, CASP3, SMAD6, ALK, ZBTB7A, FUT2, DAB2, ITGA5, CD83, XRCC3, PLK1, APOC3, RIN1, SNW1, CIZ1, SLC2A1, HDAC3, TGFBI, PROM1, MAPK9, MAP1LC3A, RPS29, PPP2CA, PTK6, CSF1, MAPK7, CRKL, BTG1, GNA15, KLK10, SRXN1, BAG6, ID1, ARHGEF11, CTSL, CDCA5, ABCA1, EMP3, TLR9, AVP, COL4A3, CYP2C9, PITX1, LHX6, E2F4, FCGBP, FGF9, SRCIN1, MTA1, YWHAQ, PTGR1, CLDN3, EPO, SP1, TSPAN15, ERCC4, MMP15, LAMP1, MTAP, PHACTR2, SLC16A1, RHOA, AKT1, ADAM10, MLH1, PAEP, SFTPA2, TFAP2B, TTF1, SYP, GHR, FSTL1, PLPP3, PHB1, RSF1, NUPR1, CD151, AHSG, MERTK, NCOA3, PTGER4, IWS1, ANXA4, NSD2, COL18A1, CALR, FASLG, CBS, DSP, TFAM, CHD4, GSTM4, TNFRSF10C, NF2, HAVCR2, NANOG, MUTYH, SMARCA4, NDRG1, APLN, EZH2, MT1G, MUC16, MMD, GHSR, GSN, IGFBP7, RECK, LIPH, EGR1, MAPK6, AXL, NRG1, NDRG2, RET, PTPN6, PTPRO, ABCC10, PADI4, MCC, IRF5, SOCS3, TBC1D7, ERBB4, PTGER1, TFRC, AURKA, KLRK1, SULT1A1, ACE, S100A4, ODC1, ADAM9, MYC, DUSP6, SLC29A1, SETDB1, LPL, LEP, SLC22A16, KIT, CDK8, SLPI, IL17A, ITGAV, CTCF, AGER, DIABLO, CCL18, EPHA7, TYK2, SPP1, ELANE, ZBTB16, NUDT1, CSNK1A1, EFNB3, CIP2A, GSTM3, DKK1, NCR3LG1, CDH2, ZYX, SULF2, TCF7L2, CDK2, TGM1, EIF4E, EIF4EBP1, JAK2, DRD2, TUBB, SOX30, CDK5R1, DLK1, TKTL1, TNF, SLC7A5, CKAP5, ANXA1, CXCR1, CUL4A, ETV4, NME1, RAF1, MT3, DMTF1, TIPE2, MBD1, NFATC4, SIN3A, CHGA, PHF8, TP53AIP1, OPRM1, S100B, CCNB1, CNR2, HOXA9, BCAR1, NALCN, GSTA4, ATF4, LZTS1, SPRY2, ABCC1, ITGB6, MPG, HDAC1, FOSL1, BLM, STAT3, TRPV6, FRMD6, BRAF, AGR2, NAIF1, PAX8, LDHA, TAP2, HDAC6, MTDH, TAP1, IL4, TMSB10, HTATIP2, LY6K, PPP1R13L, P2RY6, USP33, MNAT1, TGFBR2, RXRB, ATOX1, RAD9A, MCM7, FGFR4, HNRNPA2B1, VTI1A, KRAS, NBN, UBC, CD163, JAK1, MED23, MVP, PIWIL1, TGM2, SLC4A1AP, GSTA2, AICDA, MAP3K20, ATP7A, RACGAP1, RPL22, POLD4, DACT1, DVL2, NLK, CYP2A6, CD5L, CXCR2, BMP2, MMP14, TNFRSF10B, LTF, TMSB15A, BAX, NREP, IRF3, ABCE1, SLC1A5, PAK1, TGFB1, CRYAB, IL33, PPL, ARG2, FEN1, NOD2, TP63, CYP2D6, AHRR, SCGB3A1, HDGF, NOS3, PRAME, PTPN11, C8orf34, CPS1, DLEC1, CBLB, VHL, LYPD3, AQP9, PPME1, BUD23, KDM2A, PYY, SRRM4, TBXAS1, SSTR3, WNT1, PRKCB, GSTP1, CTSB, NME2, BRSK2, BIRC5, IGF1R, CD9, DKK3, CST3, MMP2, CCL2, BTBD7, CLDN7, CYP1B1, RRAD, PDYN, KCNJ9, DSCAM, SERPINB4, EGLN2, GATA2, ITGA2, RETREG2, HNRNPA1, B4GALT1, AXIN1, IRAK2, TRIM49, CXADR, PLCB1, ALDH1A3, CHEK2, SATB1, NSD3, BCL2, MMP12, CCND2, CYLD, KDM4C, BATF2, IL7R, GLS, MT-CO2, CARM1, FPGS, NDUFA13, MAEA, KIF18A, CHRNB3, AKR1C1, PPM1D, SGTA, SCUBE3, CD109, MAP3K9, APOA1, RAMP2, FAAH, PPARGC1B, KPNA2, RARB, GOLM1, ABCC8, PLAUR, PPIA, MAPK3, NPBWR1, BECN1, TLR7, BRINP1, ING1, PRKCI, ARRB1, ARG1, G6PD, TTLL7, PRKCD, HSPB1, CD274, S100A8, HTRA3, CA12, CYP19A1, CTTN, NEDD9, CRIPTO, CASP7, AHR, BCL2A1, YWHAZ, MBD4, YBX1, RELA, XRCC4, SMAD1, FER, DACT2, GYPA, CLPTM1L, PLG, HDAC10, EBAG9, HYAL1, NID2, PRDX4, CHRNA1, GLI1, NHP2, RAD52, RHEB, WIF1, EPAS1, IL7, C11orf71, SEPTIN9, ELAVL1, CREB1, CD24, PPP2R1B, KLC2, TSPAN14, GOLPH3, PIAS3, IGF2, MICA, MT2A, ADAM12, HOXB9, IBSP, CD22, CCNE1, CCNA2, CTNNBIP1, CDH8, SLCO4A1, HSP90AA1, NOTCH3, SH2B1, VAV2, RAC1, JUN, SGK1, PMEPA1, NTN1, L1CAM, DPYSL5, TMEM106B, HBEGF, FOXC2, CABCOCO1, LEPR, PRDM14, SERPINB3, PDCD6, PAPPA, NRXN3, RBBP6, IFNG, STAT1, POLR1G, EGLN3, GABRA3, SLC2A13, LETM1, CHRM3, CEACAM1, BRMS1, AQP1, CYP4Z1, ST7, KCNQ1, SLC19A1, REST, FOXM1, DLC1, SPN, CDCA8, CELF1, SYCP3, MZB1, NPPA, CHKA, MMP26, FOXA2, DDIT3, MSH2, SAMD9, EPHA3, PRDX1, MAPKAPK2, AQP2, MBL2, ARTN, PSAT1, LATS2, KLF5, TMEM209, USF1, GLDC, VDAC1, NQO1, IL1RAP, BTC, MCAM, CASS4, CAMP, DAB2IP, CXCL14, EZR, B2M, SRC, DCK, CDH9, XDH, MMP8, NES, MEN1, KRT8, MTOR, GSTA1, GATA4, YWHAG, PSCA, AKT3, WNT7A, SSTR5, HSPBP1, PRKDC, MACROH2A2, CCR7, GSTT1, CT83, TOB1, MMP10, KLK11, IL12B, GTSE1, TWIST1, IGF2BP1, CLDN1, ADAM8, SLC35D2, ANGPTL1, CASP5, CCN2, POLK, MUC1, CYP1A2, FXYD5, GJB2, SLC28A1, CDK4, RUNX2, ALCAM, TNFRSF10A, CCN4, DYRK2, FANCL, REV3L, CBL, DNM1L, PIK3R1, CSNK2A3, PRDX3, KLK13, CTNND1, BARD1, EIF4A2, ARHGDIA, CCL21, SOD1, NEK2, PHACTR3, PITX2, MED19, ABCC3, ALKBH1, CDK6, UACA, CYGB, FXYD3, CTHRC1, VEGFA, ANGPT2, PLA2G4A, TOP1, IL2RB, PHLPP2, MAP3K14, PTEN, PRKCE, A1BG, RALA, PDCD1, TLR5, TNC, KIF14, AIFM1, GZMB, SOX18, BDNF, RRM1, PTP4A2, RAD51, PORCN, ARMC8, MUC5B, HSPA5, PTRH2, WNT2, FHIT, CT47A11, GNA13, PRKCA, SERPINB5, MDC1, SAXO1, THY1, WT1, EXO1, NFKBIA, RPSA, PTPRD, PGRMC1, MKI67, CFLAR, HTRA1, NOTCH1, PMAIP1, MAPK1, MB, ACE2, PTPN1, DUOX1, BID, SERBP1, CRTC1, ATG2B, PRDM1, PDCD4, HPSE, IKZF1, CYP2A13, WFDC2, ANXA2, IL10RA, GJB1, TUBB3, PCK2, CCL20, ETS2, ASCL1, PRDM2, SERPINB9, CXCR4, SUZ12, PDGFRA, SSX2, NOVA1, CDH1, CYP27B1, AKR1B10, TIMP2, TERT, DIXDC1, DCD, EGLN1, TNFSF8, ALDH1A1, LARS1, P2RY2, SIAH2, TACSTD2, EFEMP1, TP53, C5, UBR5, TGFA, CDX2, ERGIC3, XRN2, CCNH, CACNA2D2, DUOX2, RIOX1, PPP1CC, PAX5, CYP2E1, ZMYND10, LGALS3BP, FOXJ3, PTGS1, CEBPA, TIMELESS, TNKS, NUDT6, EGF, FOXO1, HDAC2, ARHGDIB, TFAP2A, XRCC6, CENPH, EDN1, MMP1, CHD5, THBS1, FOXC1, FUS, THSD7B, DCN, CSF2, DOK4, PLAC1, SPOCK1, CSNK2A1, SKP2, DNMT3B, USP1, MCM2, EPB41L3, PARP1, SMAD3, PON1, IFNAR2, CTAG1B, CD40LG, CACNA2D1, HYAL2, PRDM15, FANCA, STYK1, PTN, BIRC3, PXN, PTK2B, LSM1, TNFSF11, PTH2R, EREG, ALDH2, SENP1, CYP17A1, SRI, RASSF1, LTA, SLCO5A1, APOE, SLC38A9, CDC42, C1orf74, HSPA1B, DPYSL2, CLU, HYAL3, TDP2, KDR, TEK, MAGEA4, EML4, CRABP2, S100A9, INPPL1, TUG1, CA9, KIF5A, VDAC2, CDK7, FBP1, TUBG2, KRT19, PAK5, MCRS1, NAT2, ALDH3A1, ZNF670, PDGFB, GHRL, EIF6, NPM1, PTGER2, CDKN1A, MDM4, FASN, BMP4, ALDOA, S100A7, PBX2, CRABP1, PRMT1, RBM6, CCL22, MAGEA1, CLOCK, GPAT3, PPP1R13B, FRY, CARD8, ANKS1A, MAP2K2, SLC31A1, OLFM4, HMOX1, CUL1, TIMP3, KDM5A, SLC3A2, EPHB4, PTK2, SCGB2A2, SNAI2, MSR1, FZD9, PPP2R1A, BRD4, SULF1, CYP3A4, CXCL12, PTP4A3, DNMT1, ROBO1, LRP1, EPB41, AVPR2, IL6ST, RPS6KB2, TNFRSF1A, SP3, DERL1, EPHB3, TLR4, LAMB3, TUBB2A, NFKB2, PCDH10, MIER2, SOX4, DCBLD1, TLR8, KLF4, HSD11B1L, LAMA1, PCLAF, NCOA2, PVR, RAN, GPR19, MFSD2A, HERC5, PDIA6, PPARG, LIN28B, MMP3, APEX1, SAA1, ETS1, SHH, FUT6, SHOX2, MAD2L1, TIAM1, PAX6, FOXD1, SIRT5, MAGEA2, TRIM31, ACHE, EPOR, ERCC3, RND3, CFTR, CAMK2D, GSS, POU3F2, VWF, GIMAP6, RBM5, VEGFB, ATF2, NRBP1, SALL4, AR, EIF2S1, GABRB2, SIRT2, SIX3, USP8, ITGB8, TFF3, NR1I2, FADD, PECAM1, ADH1C, FOLR1, TBK1, CDK2AP1, IRF7, NTRK2, HSP90B1, POU3F3, GLCE, CCR6, BSG, SHMT1, BNIP3, SECISBP2L, ZBTB7C, TRPA1, VWDE, CHRNB4, ABCC4, CIMIP5, CAVIN3, TP53BP1, BHLHE40, DAPK1, TRPV5, POSTN, SPARC, TNFRSF11A, SSX4, RYR2, DYNC2H1, HOPX, ERCC6, FHL1, MTNAP1, TMEM97, MSH5, CTDSPL, PHF20, THOC1, PPP1CA, XPC, ANKRD18A, GPX4, ICAM1, RASSF8, KPNB1, SPAG9, TIMP1, PRUNE1, CHRNA4, DNAJB4, BHLHE41, STMN1, UGT1A1, INHBC, HORMAD2, ERCC5, BIRC2, GAPDH, MTRR, ANKRD18B, DVL3, KL, TUSC2, BPTF, LATS1, PDGFRB, FYN, HRH4, CD82, E2F1, NUAK1, GNG2, BMI1, MCL1, TMPRSS4, BMP1, BMP7, NTRK1, XAGE1B, MAX, TIGAR, TF, PTX3, CASP10, TIMP4, PBK, CBX5, ITGB3, BCL2L14, FN1, COTL1, NR4A2, TP73, PTMA, PTGDS, NR3C1, HMGB1, ICOS, CD276, BCL2L1, ANPEP, SOX9, F3, TRAF2, CBX3, ADCYAP1R1, IDO1, LMO1, LSP1, PIN1, RBMS3, PSMA4, SOD3, TXNRD1, PYCARD, CCND1, BRCA1, ANGPT1, FSCN1, ELAVL2, VCP, ESPL1, AKR1C3, PEBP4, F5, GPC5, SSX3, TP53BP2, CHFR, PBRM1, LIG4, OPTN, CASP9, TJP1, PIK3R3, RXRA, NCOR1, UCHL1, CD4, ESR1, SRSF1, ILK, PHPT1, HSPA4, KEAP1, CDH13, HIF1A, HP, XIAP, NAPG, MAD1L1, XPA, CDA, TBXA2R, KMT5A, CD74, ALX1, CHRNA6, GCLC, SLC22A2, UBE2T, MAP1LC3B, MGA, HMGB3, USP25, CDKN1C, DLX5, FZD8, RALB, IL23R, SELENOF, EHD1, MAGEA6, PTHLH, H4C6, P2RX7, PDSS2, GJB5, CFL1, ACTA2, PSMB9, SEZ6L, ADH5, HYKK, PRDM5, CMTM7, C4BPA, DRD1, SLC6A2, EPHA5, SEC62, SCGN, SMAD2, SIPA1, WNT5A, UBE2I, SNIP1, SAT1, IKBKB, TGFBR3, SFTPD, ADAM19, LGSN, S100A11, SFTPC, IL1A, RUNX3, SLC67A1, KCNJ6, AIMP2, TNFSF10, UGT1A6, CCL8, CLDN18, NDUFC2, TRIP13, HAP1, NKX2-8, SMAD5, TYMS, KRT18, TERF1, RPS3A, ALX4, FGF2, GPX1, PARK7, YAP1, SERPINF1, GTF2H1, ID3, RXRG, SACK1A, RGCC, MGMT, TK1, PLA2G2A, ADRB1, SLC29A3, RALBP1, COMT, NPEPPS, IGF2R, EGFL7, MIPEP, ACP5, HJURP, FOXP3, PTCH1, RPL39L, CDKN1B, ELAVL4, PDCD6IP, NMU, RBL2, TGM5, HLA-B, TFPI2, CHRNA7, NUCB2, HMGA2, HPGD, VTCN1, IL32, CCN1, ERRFI1, ERBB3, DUS2, PKM, PRKN, ROS1, RIOX2, SOX1, LCN2, HACE1, PCDHGB6, KIF16B, WWTR1, PGR, SCGB1A1, MYO18B, ABI3BP, BPIFA1, LGALS1, CAPG, IL1RN, AURKB, TGFBR1, VIM, MCM4, MST1R, CIMIP1, PRRC2A, RHOC, CHRNA9, CYP1A1, ST8SIA1, MIF, KLK8, ARF6, CTLA4, PPP2R5E, SOD2, BRK1, ZEB1, THPO, SELP, TNFRSF11B, VSIG4, ESRRA, MT-ND1, RAPGEF3, SOX2, NGB, DEK, COL23A1, ADIPOQ, TREM1, CD3G, PTGS2, IGFBP3, TMEM205, G0S2, CLDN6, OGG1, H3-4, CDK5, KITLG, ERCC2, RACK1, VDR, RRM2, PRR11, CRTC2, IST1, GRP, MAP4K3, MAP3K8, LAPTM4B, LGALS3, HOXB7, H4C16, KCNJ5, MMP13, CCL5, EHMT2, NFE2L2, IL6, SYNE3, PTTG1, LIMD1, RIF1, MPO, SPRY4, EPCAM, GSK3B, AKT2, RGS17, EIF2AK2, STOM, API5, IGFBP2, TXN, OR10G2, SPNS2, ASAH1, CHRNA5, EIF4E2, MT1F, HHIP, FRAT1, VEGFC, CABYR, HLA-G, SHC1, NOB1, ERBB2, DUSP23, RPS6KB1, DBNL, VMP1, SLIT2, WWOX, NEIL2, GATA5, ERCC1, CAV1, CDKN2A, ABCG2, PJA2, NOCT, DLST, KLF6, PCBP4, CYTH1, CAT, TSPAN12, SELE, PLPP5, MTHFR, ADH1B, KLC3, APC, CD28, PTGES, PIK3CG, UBA7, CEACAM5, MAP2K4, PGF, CRK, C3, EPHX1, SNAI1, STAT6, FLT4, ISG15, SIRT1, RASGRF2, CGGBP1, TNS4, PRDX6, IL1B, MARCKS, PHLPP1, NPTX1, CD40, DIRAS3, CCNDBP1, IGF2BP3, TRIM33, RBM39, PYGO2, CXCL8, LIPC, SERPIND1, NRP2, RASSF3, XXYLT1, NTSR1, MGAT5, SMARCA2, TUSC1, APOM, TUBG1, OSCAR, SLCO6A1, SMG1, LRG1, IL23A, HADHA, CTCFL, F2RL1, DUSP1, TUT1, PRDM16, MAGEA3, FAS, THRB, QKI, MACROH2A1, FOXO3, LOXL1, PIEZO2, CAMKK1, SLC16A4, BRCA2, SLC6A6, PPARD, ZNF254, SNAP47, MUC4, FGFR1, IL5, EEF2, CTNND2, MYCN, OLIG1, TSC1, APIP, GOLGA2, CR1, VDAC3, CFI, EIF3A, IRF1, SFTPA1, IL24, FGA, GSTM2, PRMT5, FGF13, BAD, IGF1, MT-ND5

Column: 13073_2017_464_MOESM1_ESM.xlsx-Table_S3-Unnamed_4
Caption: sequenced cancers in The Cancer Genome Atlas (TCGA)) for seven melanoma samples (Additional file **1**)  Supplementary Tables S1–S12. (XLSX 427 kb)
Genes (1813): DDX17, ST13, HSPE1, SP1, IKBKB, DEFA6, MOB1A, FOS, AFAP1L1, EPHA4, RHOB, CHPF, SERPINA12, SERPINB6, B2M, KDM4A, CLDN1, STK4, CXCR1, EFEMP2, RALB, MMP28, EPHB4, HMGA2, GSTA1, WRN, AKR1B10, ARID2, PITX1, CMTM2, CDC16, AIFM2, MANBA, EIF3E, DIP2B, BTF3, HMOX1, TCF7L2, YY1, UHRF1, HAO1, CNDP2, FUT1, MMP14, SELENBP1, GLI3, NEIL1, RGS16, STIM1, PTBP2, GDNF, SACK1H, POU5F1, HDAC2, GPX2, MTAP, ZEB2, ITLN1, FASN, PTEN, PLAUR, EVL, LSR, TPD52, AGTR2, ACTR2, MYB, IQGAP1, BMPR1A, ALDH2, LIN28A, E2F4, SULT1A1, NCF4, ABCC5, CTNNB1, B4GALNT3, SLC22A3, ITPR3, CD274, PCK2, LEF1, ITGA1, PPP2R2B, FPGS, DEXI, AICDA, TXNDC5, PEBP4, FGF20, IL27, SNAI1, ABCE1, HNRNPF, SOCS1, SOD1, BMAL2, CKB, VASP, GZMB, LUM, MGST1, FUT3, TAGLN, FES, PKD2, DSCC1, TRIM15, DTYMK, SEL1L, PLA2G4A, PLAGL2, IGF1R, IL16, EPDR1, SAA1, NANOGP8, CALB2, ST8SIA2, IST1, CHRNA7, CASP1, GSTT2, ELF3, CLCN4, BLM, PPM1D, MTDH, STAT5A, MTA1, AKR1B1, IL15, GIT1, FGFR1, ACSL5, PPBP, CSNK2B, TCN2, CIAPIN1, WNT10A, AGR2, CHEK2, TBXT, TGFBR1, CCKBR, RGMA, CHI3L1, ACKR3, VANGL1, APOD, CWC27, HSD17B1, CABLES2, ORAI1, CEACAM3, KIF2C, INSR, MYEOV, CDKN2A, PRLR, TPT1, S100B, SEPTIN9, CD8A, AQP9, RMC1, DDX5, EDNRA, SND1, TAS2R38, ECRG4, RXRG, GINS3, PGR, FEM1B, FBXW7, ADGRE5, WNK1, IGF2BP2, CSK, MYH11, PLAC8, CES2, ANXA1, SLC5A8, HDAC3, CYP17A1, ZFP36, PTGIS, TNFSF10, BIRC3, PPARD, NR2F6, GAPDH, KRAS, SMURF1, ANAPC1, KRT23, PMS1, SRI, PIK3CG, ADIPOQ, TRAF2, MGLL, DUT, PHACTR3, PUF60, GPATCH1, PRKDC, MTHFD1, FGF6, CBS, RBM3, CXCL13, PELO, TNFRSF9, GIPC1, UCP2, CASP7, CDK8, MPG, EPHA1, FSTL5, NFE2L2, HSPB2, IL21, SUCLA2, MAPK12, GATA3, RPS6KB2, MMP9, CYP2W1, SETD1B, CDC42, LCT, S100A8, ADH1C, VDR, TLR4, DICER1, XPA, CSMD1, GC, TNFSF9, KDM1A, CYP2R1, BRD4, BNIP3, CTLA4, RAB22A, HES1, BCAR1, UBD, CYFIP2, KCNH1, IFNB1, SPINK1, FOXO1, EIF3H, EGFL7, BSG, PLD1, SFN, SCG5, CALR, PTPN14, USHBP1, ENPP3, AIFM3, FOXC1, CTNND1, LPCAT4, PRKCB, GUCA2A, PTCH1, BIN1, TGFA, PCBD2, MAD2L1, UCHL1, XRCC4, RIPK1, SAPCD2, TACSTD2, HPGD, KIN, F2R, TMEM25, EREG, HSPD1, MTR, MAGI3, BAMBI, BGN, SFRP1, GPR137, OSMR, TTK, MYD88, CXCL10, ADAM8, NKX2-3, GSTP1, YBX1, DPYD, BRCA1, HRH2, PMAIP1, HVCN1, ROR2, GALR1, SMAD4, LGALS1, VCAN, CLIC1, CBLN4, ENPP7, SMUG1, PRKCA, LMO1, TENT5A, TRIB3, TM4SF4, JMJD6, SPHK1, APAF1, ESR1, TWIST2, ANG, ING2, MBD2, CCR6, TRPS1, SIX1, ADAM10, CLDN3, MUC2, ADM2, ADAM17, EED, TRAP1, MSH2, B4GALT1, CSF3, KLRK1, CCN1, PLAU, PDGFRB, GDF15, TUBB6, SEC61B, UGT1A1, COMT, CD209, ADORA3, ACVR2A, RPS6KB1, SPP1, H3-4, AHR, SSPN, IFT38, FUT6, GSPT1, DESI2, NEU4, PTPRJ, TRG, VWA2, PPP2CA, TSHZ2, PSMB9, MYRF, MT-CO2, PTK2, AKAP12, PMEPA1, SDCCAG8, EZH2, CREB1, MAP2K2, RET, CDC25A, AFDN, F3, PXN, OGG1, IGF2BP1, CEACAM1, CADM3, TPSAB1, RAD18, ADAMTS13, ASCL2, CXCR5, RPSA, RIN1, EEF1E1, PTHLH, USP22, TP73, PIAS1, TFAP2A, IL13RA1, RICTOR, AIFM1, PLCD1, PLCG1, GGH, POLE2, ARHGDIA, CD40LG, ADCYAP1R1, NDRG1, ABCB5, ING4, ABCC4, C2orf68, NOTCH2, PIAS3, ATR, RUVBL1, APOE, MDM2, TNFRSF25, CT47A11, ELAVL1, NQO1, NGB, HMGA1, EFNA2, SLC16A4, IRF1, PTGS1, RARB, EDN3, KDM4B, PKM, ZBTB7A, MT1F, LAMB3, HSPA5, IL6, TNFRSF10B, DBP, CD59, PELP1, TIA1, WNT1, PRDX1, ATP2B4, DLG1, AGT, NRCAM, GNL3, CA11, MAGED4, NR1H4, UTS2R, RUVBL2, MPP3, CAV1, DVL1, MARCKS, RIOX2, NAF1, AURKA, MTUS1, JAK2, PTPN3, TESC, KRT18, NR4A2, ERCC5, SDC2, CYSLTR2, SPRY2, NAMPT, HNRNPA1, SLC35C1, ITGB2, MAP1LC3A, SRPRB, ATP11A, NLK, PSME3, NDUFA13, ATP7B, FZD3, NKD1, FZD10, LLGL1, DDX46, IGFBP7, FDPS, SOX4, RASSF1, WWTR1, ITGB4, EPHB1, F7, DNMT3A, EAF2, CBX1, CELF2, TYMS, UGT2B7, FGF19, NEU3, PROZ, MYBL2, EPHB2, SLC2A1, HPRT1, RARRES1, CEMIP, FOLH1, CIP2A, MDK, CYP1A1, MELK, SDCBP, PSMB10, NOTCH3, F2, PER2, C1GALT1, SIK3, NUP88, PIWIL1, MED13L, RPS6KA5, CFL1, CDK2AP1, NFXL1, STAT3, FRZB, NRP2, ALK, PIK3R1, LCP1, WNT6, ANXA10, FUCA1, CTTN, RHOA, VEGFC, MELTF, STK31, TPM1, RETN, SPARC, PER3, ALB, SHC1, JUP, FAM3B, NTRK3, CCNB1, CCDC88A, CHRM1, PDPN, SYP, HYAL2, BIRC5, ERCC4, FBP1, CGA, IDO1, SNAI2, MAP2K1, MBL2, NAT2, B9D2, MAP3K8, SATB1, PROX1, GATA6, EPHA2, FHL2, SLC26A2, LIFR, RHOBTB1, ADCYAP1, IFNG, XIAP, ATP5F1B, TPX2, LGMN, NANOG, TIRAP, ACLY, APMAP, ESR2, TFDP1, TNFRSF17, STK17B, PAX2, ANGPTL4, KLF6, AQP3, ADRM1, STAT5B, PTGS2, FUT2, GFER, PAWR, LEP, CCAR2, PTGES, AXL, TTYH2, XRCC6, ABCC1, ARHGEF7, ERCC1, PDCD4, TP63, TM4SF5, SIRT3, HIC1, HSPA4L, GAS1, CD46, WNT3A, PMS2, CCL20, CDH3, LRG1, PCGF2, TFPI2, PINX1, ADH1B, IHH, TCF4, CXCL14, DKK1, CXCR2, ZBTB16, SRSF3, MAPK7, EZR, CDK5RAP3, EIF3M, PRSS8, NOTCH1, TGM2, TCF3, F2RL1, ZNF143, CCND1, EP300, EXTL3, DVL3, COPS5, ABCB1, LPAR1, SEMA3B, CEBPD, HSPA4, SOX17, TJP2, FCGR3A, ALPI, ITGA2, NOB1, CALCA, HSPA9, NR2F2, MMP2, CRHR1, MYC, BCL2, NDRG2, EPHB6, CATSPER3, CEACAM6, GLRX3, APOBEC3G, XRCC3, SMO, PIK3CA, AGER, CDKN1A, IL12B, GAST, ITGB3, VCAM1, AMACR, KEAP1, BDKRB2, IDH2, EYA4, SNCG, STUB1, TPH2, TOM1L1, B3GNT8, CTHRC1, DNPEP, STARD10, PAK5, MAPK14, TYMP, TLE6, PTP4A2, IL18, PLSCR1, CYCS, KRT19, NME3, CSNK1E, IL1A, PPP1R13L, TFAP2E, RND3, NTHL1, GSTM1, MMP21, SELENOP, BCL2L11, TBX5, NOC3L, BMP4, SLC16A7, LYN, PTGER4, E2F3, ITIH5, CADM1, ITGA5, PKD1, CD14, SATB2, MASP2, LCN2, GINS1, CCN4, MUC5AC, GATA5, SPARCL1, EP400, ALOX5, HECA, PRRX1, MYO1A, ICAM1, CD276, CA2, FANCD2, DNM1L, HDAC5, CD34, DTL, GSK3B, AREG, RALA, CAMP, HAMP, L1CAM, PPARGC1A, HP, SYNJ2, SCRN1, KDR, RSF1, RFXANK, SLC1A5, THBS4, SNX1, ORM2, SOCS2, IL4R, HMGCR, NUMB, ATP2A2, PSMB7, IL4, DCN, LYPD3, LOX, FABP2, MSR1, LCORL, CCR7, PSMD10, KMT2C, SPIDR, MAP7, GCLC, SMAD2, RBFOX1, TNF, PARP11, GLS, ANXA11, POU2AF3, VTI1A, FEN1, CLOCK, ST14, SRC, PSMB8, GDF11, PTK7, ATP5PF, HSPA1A, POLR1G, TPP1, NOD2, SERPINB5, GSN, RASSF2, NTRK2, LPAR4, CCND2, ETS2, FLT1, ABL1, HIPK2, CAT, CBFB, DSC2, SELE, PSAT1, MCC, BMP3, POLB, FN1, FOXC2, APP, CCR5, SYK, METAP2, PRKCG, HLA-E, NEDD4L, ABCC3, CFTR, IGF1, CA8, IGFBP1, ERBB2, BAD, PABPC4, HSPA12A, PTPRK, ERBB3, PRKAG1, ST6GAL1, PLIN2, ADM, KAT5, CHPF2, CYSLTR1, F5, KIF18A, RETNLB, CUL4B, NHERF2, RACGAP1, HIPK1, PHLPP2, PODXL, IP6K2, MUC13, SLC10A2, PCNA, DNAAF4, CCL18, ID4, RXRA, MAP2K5, MAT2A, HPGDS, NR1H3, RUNX3, VWF, CHSY3, HNRNPH1, GCNT3, GPD1, RAD50, LAMC2, KLK1, CCN6, NDRG4, EGFR, MYCL, PLA2G10, PNMA8A, CLDN18, HFE, RAD51AP1, CDH2, EIF3C, PSCA, PTMA, TRAK1, SOCS3, EFNB2, GJB2, FADS2, STAT4, BCLAF1, MEP1A, CDHR5, TSPAN8, FOXP3, WIPF1, FGF18, SLC39A14, VIPR1, HSPB1, TNN, MYH9, MMP11, ITGAV, LMTK3, WNT5A, MME, CHEK1, GOLPH3, LGR5, USP7, SLC25A28, MSH3, CSMD3, ERBIN, AXIN2, STMN1, CSF1, SLC12A5, F10, CASP8, HOXB8, CYP1B1, KITLG, KLK7, PRKG1, GREM1, GSTT1, CEP55, MRGBP, PLCE1, NOX1, MSH6, HOXB13, DEFB103B, AKAP10, MMP3, MFAP3L, FLCN, PTPRC, IFITM3, GADD45A, NPR1, S100A14, HNRNPM, TOP1, LMNA, MATK, ABCC2, PLA1A, ALOX12, PGF, GRB2, CACYBP, CD99, TAP1, SIPA1, TNFRSF1B, FSCN2, TFF3, TARBP2, ARG1, ADCY2, S100A9, B3GNT7, KLF4, PTGDR, AR, MET, LILRB1, IL17F, RPS6, FSCN1, TUBB3, GNPTG, CD40, SUSD6, PKLR, CCL25, HDAC1, COL4A5, CASP8AP2, HSPA8, STAT1, DKK4, SHMT1, BCL3, WWOX, PML, SCN5A, TNFRSF1A, S100P, MEIS1, CCL5, ACP1, NOX4, MMP13, CDK5, NLRP3, VHL, EHMT2, MCL1, TNFSF13, CSF2, ATPSCKMT, CLU, XPC, CNN1, SAT2, CA9, ENPP2, ILK, GHR, CLDN7, IDH1, NEUROG1, MUC1, FGF23, ITGB6, TDG, EDIL3, CYP27B1, GNAS, TET1, ZEB1, SLC22A4, NFKBIA, TAC1, CCL21, REG4, FZD1, DSC1, FASLG, TENM3, MORC1, EMP1, BCAT1, CD164, THPO, SPHK2, MRE11, COL4A6, KLK6, IGFBP6, BCL2L12, SUGT1, LHX4, BRCA2, NES, LASP1, CYP2C9, HLA-G, AQP5, MAP1LC3B, MICA, POLD1, CDC23, SLCO1B1, IL2RA, OLFM4, CRKL, SERPINA4, UGT1A9, VTCN1, UBE2C, DKK3, ATM, TMSB4X, CRP, MFN2, POLD3, HSD11B1, B4GALT3, BTG4, FGFR4, MSLN, LGALS4, LRIG1, MPO, NOXA1, SRSF6, TNFRSF4, ORC6, APC, NOL3, EIF5A, UHRF2, ATG5, CDC20, WNK2, FOSL1, TLR3, TIAM1, AMBRA1, S100A10, TKTL1, PTGES2, STC1, EGR1, LPAR3, ARID1A, TFAP4, DSC3, ANGPTL2, SYNPO2, PES1, RPS6KA6, TGFBR2, ROCK1, PTPA, KISS1, CYP3A4, NEIL2, GAS6, DEK, NT5E, PSMD9, PROM1, GNA13, SYNE2, MT1G, PLK1, ADH7, DLC1, CTNNBIP1, SASH1, CYP2E1, XRCC2, HGF, ARHGEF12, PRMT1, IGF2R, IGFBP2, NR1H2, MKI67, HRH4, FUS, TERT, ODC1, LZTS1, DNMT3B, PARP6, EDN1, SFPQ, MBD4, NMNAT2, PLA2G3, OLR1, CCN5, PTPRR, WSB2, EXO1, MUC16, CHD3, BBC3, RHPN2, CD55, VASH1, SDHB, CBL, NF2, FAP, MMP12, HYAL1, HMMR, FZD7, HIF1A, LIN28B, JAK1, GAL, RGS2, CST1, ESRRA, MYNN, SGO1, EEF2K, TMEM97, ACO2, NODAL, PIWIL2, ALDH1A1, ING1, PIK3R3, YES1, NR4A1, DMP1, RNF43, SFRP2, PATZ1, PTTG1, MMP7, ACHE, SLCO2A1, HSP90AA1, BMP2, CASP10, EPO, HRAS, SCRIB, ADIPOR1, PRKCD, CHKA, ZG16B, DDIT3, FAS, ABI1, CASR, SOX7, CHSY1, LEPR, SPDEF, KRT20, FGFR3, ZBTB33, ID1, MTHFR, PPARG, ZNF492, CCSER1, GSTM3, ESM1, HTRA2, TGFBR3, REEP6, SMAD3, HSF1, TFR2, ENG, TBPL1, MMP1, BLCAP, DCC, CD86, TPST1, CTSL, SRP9, GATA2, DSTN, KIT, CTH, ITGA3, AHSG, EPCAM, PTPN11, CYP1A2, PRDX2, CARM1, IL13RA2, MED19, ABO, CXCL5, KLF9, SLCO1B3, NR5A2, SMAD7, FGFR2, HMGB1, RAC1, ATOH1, CXCL12, SCGB2A1, CYP2A6, IGF2BP3, CYP3A5, CASP9, SLC7A1, GPX1, LAMB1, DDB2, FUT4, SPART, TGFB1, AMER3, CDH1, NEK2, CFH, PRNP, MGMT, LDHA, IMPDH2, MTNR1A, VMP1, HAX1, MSI1, RHBDD2, JUN, DPP6, CADM4, CXCL1, RECQL5, RELA, LAPTM4B, HIF1AN, ARID1B, MACC1, LIMK2, CX3CR1, EIF4E, LIG4, MST1, DAG1, ADAMTSL3, DACT2, TSPAN1, TNC, CDH22, LRRFIP1, HPSE, FGA, OTX1, GHRL, EGLN3, CPE, SOCS6, ERCC2, CASP3, PF4, RB1, PLD2, ATP5F1E, TWIST1, CDK20, CASP6, BAX, TXN, TNFRSF10A, TSHZ1, PAK6, RPS6KA1, SETMAR, IL13, PRKCZ, PCDHGC3, BUB1, GLB1, KL, DIXDC1, CYTH2, TK1, CDC7, CEACAM5, PAX6, TOP2A, TNFRSF6B, UNG, AQP1, CIZ1, ARHGAP6, GALNT12, ALCAM, FOLR1, ASB9, MIF, IL10, ROCK2, CDCP1, PAK1, RYR3, BTK, RMI1, TMPRSS4, SLC19A1, SIRT1, GATA4, INHBA, ATG10, CXCL8, HNF1A, CDC25C, EPAS1, NXN, MAPK8, EDNRB, TRMT9B, CST5, CBX7, UVRAG, RAN, VNN1, CITED1, CSNK2A1, RETREG1, NUCKS1, IL1B, ADAM28, POLE, FOXF1, PDCD1, DDX6, SOX9, UGT1A6, TRA2B, RASA1, SLC22A2, SP3, MTRR, IL23R, BUB3, PIM1, HOXB6, TUBB4B, PFDN4, RRBP1, JAG1, PHLPP1, PITX2, SENP1, PSME1, MUTYH, CISH, PDGFRA, SH3GL3, REG1A, TRAF1, TPBG, CLDN23, SETD1A, THSD1, FGF2, GJC1, TIMP2, HSD11B2, GJA1, STOML2, IL1RN, ERBB4, ALDH1L1, CCL22, TNFRSF19, GRHL2, CD82, NAT1, ENO1, ZBTB7B, FCGR2A, CD80, DNMT1, MYOD1, RERGL, NRP1, PDGFRL, ANGPT1, BCL6, PEBP1, KLK11, LGALS3BP, APEX1, CDX1, IGFBP3, SIRT7, UBXN11, LRP1, MAPRE1, EPB41L2, WASF3, SOX2, LIMA1, TNS3, RAD51, RAD54B, ARL11, BAG1, NAA10, CDH13, FAM3C, FOXM1, BRI3, SERPINF1, WNT2, FHIT, S100A11, PDGFB, LATS2, SERPINE1, SAT1, CYP2S1, ULK1, MMP26, RPS6KA2, MTOR, PBK, LY96, KISS1R, LGALS3, ERN1, GMDS, LAMA5, MCM2, ADAM23, TNFAIP6, NBN, THAP11, SMAP1, ARF6, GUCY2C, ANGPT2, GH1, CTSH, NOS2, ZMIZ1, REPIN1, CDX2, CDH17, INSIG2, MLH1, CES1, ZNF148, WHRN, VEGFA, DIS3, CD38, WARS1, GRP, CIITA, BRAP, DCLK1, PSME2, QKI, KDM5B, POLR2F, INS, E2F1, NTN1, AFP, FOXO3, RECK, TEK, CACUL1, PTPRO, RPL29, STAT6, ETS1, FGF7, GPI, HYAL3, TMEM200A, TIMP1, LOXL2, MUC15, MMP25, TNFAIP3, GSTO2, BRAF, FOXQ1, CRIPTO, CAV2, RNF41, FMNL2, HMGB2, CRY1, NFKB1, BECN1, C1QBP, CDKN1B, BCO1, STC2, TIPE2, ITGB1, MAPK3, MAPK1, SOD2, PLEKHG6, TLR2, PYCARD, CLDN8, CD44, SNRK, ATF3, WIF1, GRPR, DPP4, TRAF6, CD226, CCN2, MTA2, UMPS, CTCFL, TOMM34, TMEM8B, IRF3, TRO, PTGER2, SULT2B1, LONRF1, CD9, CFLAR, ADAMTS12, MAPK15, EPHX1, CD28, PGK1, SERPINA10, PRKAA1, CXCR4, PDX1, ALOX15, DOT1L, DIABLO, DPYSL2, DES, FADS1, CCL17, RPS27L, CYP24A1, HLA-A, CP, ALDH1B1, NOS3, CREB5, HHEX, C1GALT1C1, AKT1, BDNF, PCSK5, CEACAM7, UGT1A7, FOXO4, SF3B1, BIRC6, PCDH10, KLK10, VIM, CXCR3, FXYD3, MT-ND2, TLR5, PTH1R, CSE1L, PRP4K, CCL2, THBS1, MAP2K4, ZNF292, ABCG2, MECOM, DUSP10, NGDN, ADIPOR2, EFEMP1, SRSF10, PRKN, BRIP1, SHH, MCM5, IL12A, XRCC5, SUV39H1, NME9, CAPN10, FTO, PKHD1, TACR2, PSMA7, RPL18, KLK14, OGA, DVL2, MZF1, XRCC1, BACH1, NRAS, PLS3, POSTN, TIMP4, BUB1B, AIM2, CD24, NRG1, NHERF1, LIPC, GCNT2, MAPK9, NPM1, KDM3A, SEMA3F, SLC5A1, ANXA2, APTX, IL32, ESRP1, ATG16L1, PTP4A3, MAP2K7, IL23A, SACK1E, TAPBP, RNF111, DHX32, CTNNA3, IRS2, CNR1, STYK1, SYTL1, KLF5, ANTXR1, AGTR1, SP4, SMARCB1, SDC1, TSPO, MST1R, LRATD1, SPINT1, IRS1, MAGEA1, PDHX, RGCC, LPAR2, ACOXL, ZFX, SULF1, CDKN2B, ITGA6, KHDRBS3, ADRB3, DKC1, BICC1, PARP1, CLDN4, TCF7, ACY1, LTC4S, AJUBA, YAP1, EMD, PLCB1, BIRC7, CHGA, NNMT, ATG4B, NKRF, S100A4, IL17A, C3, CLDN12, DAPK1, CTSB, CHFR, CNOT7, AGA, MGAT5, CCR4, ZKSCAN3, XAF1, MS4A12, TACR1, SLC6A4, PTPN1, TAS2R14, NR1I2, CXADR, SKP2, SUZ12, UNC5C, IGF2, SHBG, TP53, BCL2L1, MLH3, MCM7, WDR76, S1PR1, RAB11A, HEY1, SHROOM2, NUDT1, ABCB4, DACT3, CITED2, EDN2, NME1, GLI1, EGF, SLIT2, NEMF, HIP1, BMP7, BARD1, PRKAB1, PLEKHO1, ATF1, ANGPTL6, AIMP1, TNFSF12, IL22, SIK1, HNRNPK, DUSP4, NPAS2, UTP14A, FLT4, ENTR1, HK2, BMI1, HLTF, AOC3, MCRS1, HRH1, UPK1A
